Paper: PMC7674517
Gene lists read by software from the paper's tables and supplementary files (Rummagene). Names were converted to human gene symbols, whatever the organism studied; row order is not kept.

Column: mmc2.xlsx-IPA_Upstream_Regulators-2000-2020_QIAGEN_All_rights_reserved
Caption: we examined significant differentially expressed genes within the GO Term: Cellular Response to Radiation (**Table S1**)  Table S1. Radiation-Induced Gene Expression Alterations
Genes (1165): THRA, TIMP1, GDF7, TBXT, F2, DHX8, PTHLH, NODAL, KLF16, TLR4, IL11RA, HEY1, TCF4, U2AF2, EEF1D, YAP1, IFNA21, CDT1, OGA, TLR1, IGF2BP1, CDK8, CAT, MAVS, PSMC5, FOXA2, IL1B, CXCR4, KLF17, MYBPC3, ANG, ADGRF5, PTPRU, ANXA2, SREBF1, RASSF6, HMGB1, SNAI1, IKZF3, SOX1, PKD1, PSMD14, E2F2, FOSL1, IL3, TEAD2, GNL3L, SWAP70, IFNA8, LDLR, TRIM13, ANGPT1, TNRC6A, FREM2, MACROH2A1, BSCL2, ARID1A, VHL, SOCS1, CDH13, FES, HMOX1, SERPINB5, AMER1, E2F1, GLI2, ZFYVE16, FBXO4, PARP9, ING3, SMPX, MGAT4A, PES1, EPAS1, CYP2E1, MLST8, RACK1, TWIST2, DYRK1A, GABRA2, POLDIP3, PTPRJ, CCL20, TRA, GHRH, SOX3, MYBPC1, EIF4H, RASSF3, SLC15A4, FOLR1, TBK1, HCST, CNR2, FRZB, MTCH2, PDE3A, NFYB, SPI1, STAT4, ZMIZ2, TP53, TERF2IP, PPARD, NOTCH3, HMGB2, PTEN, C1QA, DAXX, TRAF3, SOX4, FOXC2, SCARA3, WT1, CBX5, KLK4, FHL2, ACTN4, CRHR2, TRIM9, HBP1, EIF4G2, GALR2, TRIM24, TGFBR1, CYP2J2, CCND3, PLAGL1, KIT, CSNK2A1, STAT6, CHRNA7, SULF2, SYK, TFF2, RNF20, SLC29A1, HAVCR2, UBR5, ECSIT, IL24, ACOX1, SRPK2, FGFR2, FADD, CRH, IL32, ZBTB7A, MAPK1, NFYA, ZBTB33, LTBR, ITGB4, ILKAP, PROCR, COPS5, AVP, BANP, RRM2B, BID, GPR37L1, KIF3A, DDB1, ZNF451, HES6, LCN2, SMAD7, CD200R1, IRF7, PML, KDM3A, VIP, GTF2I, FRS2, MYOG, IKBKE, FGF9, IL7, URGCP, IKBKB, PPIF, NME1, MID2, DSC2, CDKN2A, CIDEA, CTCF, CCR2, IFNA6, MUC4, IFIH1, ZBTB49, TRIM25, NRAS, BMP2, RPS29, IL6, ANXA13, PTGER2, DDX17, RNF144B, MEN1, PCLAF, CD5, KDM4A, TOP3A, TRB, FAS, ATP6AP2, EPCAM, PLK2, PTPN1, KHDRBS2, C3, RAC3, GSK3A, INHA, PDX1, AGER, ITGBL1, IFNA2, CFP, MET, CHUK, CAPNS1, NASP, PPP1R13L, PTOV1, FOXM1, SLC5A8, TRIM29, TOB2, CAMK2N2, SRSF3, GMNN, BNIP3L, PIM1, USP42, IFNLR1, CSF2RA, ACVR2B, MKNK2, ITGA6, GNB2, FEV, GPS2, FCER1G, HOXD10, FBXO31, HOXA5, CD40LG, IGF2BP3, SDF4, DPH1, MDM4, SLC39A4, OSM, CSF3, FMOD, CD2, NFATC2, MAGEA4, REM2, EIF4B, DOCK8, ACKR2, RNASEH2B, RIGI, CXCL2, HPGD, ELAC2, MCRS1, SFPQ, DDX3X, TNC, KLHL2, SMC3, APC, CEL, TLR2, THPO, SMARCB1, CCN2, MST1, VAV1, GLI1, H2AZ1, EGFR, SPHK1, IL9, IFNAR1, CABLES1, BTRC, C3AR1, PRMT7, TCL1A, FKBPL, APLN, ASH2L, LUM, PRNP, SHH, CYP2C9, PTPN11, PAF1, NFKBIA, BAX, SP3, S100A11, S100B, NFKBIB, AKR1B1, IL17D, CORT, ING4, ACVR1C, ARHGAP21, PYHIN1, IL10, PRKAG3, PAX7, CAMP, UGCG, NQO1, CCND1, SH3BP2, GDF2, GLIS2, IL17A, DAB2IP, STAT1, ROCK1, TNFSF12, PSMD6, MAP3K5, CHEK1, CSF2RB, GRN, IRF9, GATA2, EBF1, SOX6, HOXA10, E2F4, ATG7, MAP3K7, TSHZ3, INHBA, PLAC1, GTPBP4, IL4, HSP90AA1, SIRT4, ATP8A2, FGF2, CCNDBP1, ALK, PCDH9, RHOA, BTK, PGR, GATA1, NR4A1, RRAD, AXIN1, CLCA2, SETD7, TLR3, IFNW1, TBL1X, TNK1, ARHGEF2, PRKCB, CXCR1, IFI16, EDN1, EPO, BCL2L1, GNB1, SCT, RGS5, IFNB1, AREG, ST6GALNAC2, PTTG1IP, NFKB2, RXRA, PTGS2, TNFRSF9, EP300, NPHS2, CNDP2, NSD3, ZNF219, PNN, PIN1, PPP5C, TASP1, IRF1, CDH2, MECOM, P2RX7, ELOA, GPER1, WNT3A, IFNL4, CSF1, BTNL2, NKX2-1, MED15, ERBB2, KIRREL1, PSEN2, ATG5, IGF1R, LIF, SULF1, SRC, CINP, UBA7, MED1, TRIM66, TREX1, ZUP1, IGF2, DIRAS3, SALL2, KHDRBS1, NR4A2, S100P, TCFL5, GAPDH, N4BP2L2, PTPN22, CCKBR, EGR1, PER1, DYSF, PTPRE, USP11, RUNX3, ETV5, DAZ2, PIK3R1, PAX6, IFNA16, PLSCR1, S100A4, BDNF, TOPORS, MAX, CXCR2, NFYC, SRRM1, TSC2, OSMR, GIP, RHOB, HDAC3, COLEC12, ACTL6A, ZBP1, LGALS1, TRPC1, ACER3, MBNL3, NPS, LETMD1, CD40, ID3, TSPYL2, RNASEH2A, USP22, RARRES2, PTPN2, NOC2L, FFAR3, MYF5, VEGFD, S100A12, ITGB8, TCF3, SOX2, CASZ1, CD28, HDAC2, EID2, STAT3, BMI1, FBXL12, SERPINF1, HMGA1, CXCL12, CHADL, PCBP4, YBX3, RRP1B, NOP58, SYMPK, FAIM2, GRPR, HIF3A, CSF2, RARB, CD38, KLRC2, SHC1, TICAM1, TGFB3, CSF3R, F2R, TRIM67, HRG, PAX5, PER2, CD24, FGF1, NPPA, PCDH11Y, AGT, HAS2, TNFSF11, PPP2CA, NKX2-3, IFNG, PRF1, PDGFC, COLQ, ALOX5, PTK2, DCN, CEBPE, YBX1, BCL3, DDB2, SIGIRR, FZD9, MYC, OLR1, SAMSN1, POR, CCT5, LAPTM4B, SP2, CDK7, NAP1L2, KDM2B, HRAS, ZNF148, CTNNBIP1, INSIG1, NFAT5, CD209, MUCL1, IL5, RHOH, CCNI, PTTG1, XRCC5, ZBTB5, MCF2L, TYROBP, GSK3B, RECK, TRIM36, EPHB4, MNT, ADAM10, LGALS3, TGM2, PVALB, CDKL2, CUL4A, SYF2, OSCAR, IGFBP2, PIAS2, ID2, MXD3, TGFB1, VCAM1, PRL, IRF3, ELF3, MAP2K1, ING5, ADCY2, SERPINE2, IFNA4, NR2E1, CD200, TFAP2C, ITK, UHMK1, TRPV4, PLCE1, CCR5, IFNA14, RNF126, FLOT1, NOS3, MCL1, UBE3A, FOXO4, SMAD3, BRD4, ZBTB8A, PMEPA1, IKZF1, JAK1, NR1H3, TP63, PLAG1, MFGE8, VCAN, WDR82, SAC3D1, VEGFB, DDOST, UBE2D3, ELL, LOX, IDO1, XPO1, RARA, ERBB3, HOXB13, CDK20, IHH, RET, CREBBP, DNASE2, KDM4D, MDM2, NOTCH1, USP18, FOXO3, KL, GPC3, IGFBP7, NELFB, CTSG, SOX11, PMS2, KCND2, CEBPB, CHEK2, TFPI2, HDAC1, PTCH1, NFATC1, LMNA, BLM, CIITA, IFNA17, EGF, GLI3, KLF2, TFAP4, YY1, PTGES, ZBTB16, AP2A2, FXYD1, ACKR3, MELK, ADIPOQ, DDX5, IFNL1, NOS2, CHD7, PSMA2, CFTR, PLK3, CBFA2T3, IFNK, TGFB2, RB1CC1, TNFRSF1A, NKX2-5, RASSF1, BCL6, TRRAP, GPX1, MKNK1, PLK1, MAPK9, GTF2B, WNT5A, ZNF217, ZNF346, TREM1, CALU, ARNT2, SMAD2, ROBO1, TRIM5, TAL1, MT3, CRABP2, SLC19A1, CBX2, CCL5, RALGDS, ZMAT3, PLAC8, PLCG2, NFE2L2, AURKB, ATF3, ACTB, C5AR1, CDKN1A, MAPKAP1, GFI1, MUC1, PRKDC, WDR13, CD44, IRF2, SMO, IFNA5, NFKB1, FCGR1A, FLI1, TRIM50, IRF4, EPHA2, RUVBL2, RND2, IL13, FUT4, SMARCD3, ADORA1, GHRL, SNCA, IL33, RETNLB, POU5F1, OGT, RPL22, TRIM8, IL33R, SGPL1, RND3, CARD9, NGFR, ID4, E2F8, PRKCH, SDC2, SPRY2, HERC5, SYVN1, DAPK3, KLF3, RAB27A, BUB3, CNOT7, ISG15, PRKD1, RUNX1, ESR1, SRCAP, BRD7, NUPR1, SP1, ISX, PAK1, KLF7, PDPN, LIN28A, PPP1R13B, EDN3, CFB, HIF1A, RPRD1B, TP73, HSPD1, PECAM1, NCK1, RBBP8, RACGAP1, S100A8, IL18, CDK4, EBF4, CCNL2, BAK1, CMKLR1, ITGA5, SLC4A1, BRCA1, CRP, STAT5B, YEATS4, PLA2G2D, RAET1E, STK40, MITF, IL15RA, TOPBP1, MMP9, PPP1R1B, NFIL3, PRKCE, BDKRB2, BMP6, PDLIM2, RPSA, CLOCK, KAT2B, KLF1, DDX24, PAX3, JADE1, MAP2K6, PTPN6, SALL4, PLK4, DMD, DDX4, CDK9, FGF8, MTPN, THRB, CCL3L3, SPP1, REL, FBN1, IFNA10, PLAU, ANXA1, MSX1, PBX1, JAG1, HDAC7, SOCS3, INSR, RPLP0, EIF5A, BCLAF1, PIK3CA, NPC1, DCAF1, TNFSF13B, VSIR, THOC1, ERBB4, PAM, SATB1, COPS8, IKBKG, DUSP1, PRR5, FGF19, PLIN3, CLDN9, CBX1, ITGAL, ANXA5, JUN, APP, C1QTNF12, FOS, TBL1XR1, SEC23B, APOA1, TNF, VENTX, AKT2, IFNAR2, VEGFA, FSHB, PURA, STING1, ARMC10, TEK, CD180, IL21, ALDH1A2, CREB1, POU2F1, TLR7, TEX11, NSD2, TRIM58, BCL2L11, RELA, TNNI3, MAT2B, JAK2, SMURF2, IFNA7, EEF1A2, CXXC1, TAC1, IL15, UBE2E1, BIRC5, SERTAD1, HGF, PKP2, MLXIP, CCL2, BRAF, APOE, AKIRIN2, PHIP, ALOX15, WLS, RBL1, EXOC3L1, CNPY3, TACC3, IFNE, DNASE1L3, NUMB, OCRL, HSD11B1, PSEN1, NLRP12, ATAD2, GPR34, SCARA5, B2M, AGAP2, RBM3, ID1, CCND2, IGFBP5, PRDX2, AR, BRCA2, STK11, CD5L, EOMES, HOXC8, MAML1, ACVRL1, NCF1, ADM, LCOR, NIBAN2, CGGBP1, SMAD4, PPARG, PRIMA1, UBA3, SAA1, FGFR4, MAPK8, JMY, NSA2, MAPK14, MAP2K3, USF1, GFI1B, KLHL40, CACNA1A, NELFA, ZFP36, COL9A1, TRIM32, SCARB2, PPP3CB, TCP1, FAP, IL2, LIPE, SPIB, PPM1D, ZBTB7C, NTN4, FOXO6, UIMC1, YWHAQ, PRKAA1, WNT5B, STAT5A, WNT1, IL1RN, ADAMTS5, E2F5, VIPR1, PBRM1, MTOR, SIM1, NDUFAF3, NR3C1, DICER1, IRF5, MYD88, NOX4, EIF2B1, CTR9, CDK1, OLA1, CYBA, WNT16, TAF4, SIN3B, IGF1, RBL2, TP53INP1, KCNJ12, MED6, TRPS1, TFRC, TNFRSF8, IFNGR1, PEX2, PTPRF, TFDP1, AKIP1, KDM6B, FBXW7, CXCL10, TBX2, SUMO3, DNAJB4, PTGER4, TNFSF10, IL27, KLF4, SNW1, CCN1, ANLN, KRAS, NCOA2, LRRN1, CEBPA, DNMT3B, CAV1, SFTPD, PRKAA2, TNFRSF17, PLAUR, ETS1, RAG2, MMP2, FGFR1, SMARCA4, RNMT, EBI3, PROC, IFNL3, LEP, TCF7L1, DMRT1, XIAP, CKLF, RUNX2, CEBPD, TWIST1, SKP2, NAGLU, CTSZ, TNFSF13, FOXP1, IFNGR2, MSTN, PRKCA, MYOCD, SIRT1, AKT1, CD70, NAB2, IRF8, NPHS1, NCOR2, TRAF2, DKK1, FOXO1, CBX8, SASH1, RLIM, HNRNPA1, E2F3, DUOX2, LGALS9, AHR, HUWE1, TERT, FGF7, TF, CRTC2, PRKCD, SPAG9, RICTOR, RPS6KB1, AHNAK, CGAS, LYN, MTBP, TRIM21, FGFR3, KAT5, SUMO2, SEMA4D, ACVR1, ABL1, STAT2, CUX1, FRMD6, ATN1, TET2, CALCOCO1, BCOR, TSC22D3, KAT2A, MOG, MLX, LEPR, PIK3R2, TGFBR2, PSMD10, TGFB1I1, CSF1R, NEDD9, RFFL, PPARA, PTX3, MSR1, CA2, JARID2, BIRC6, NCSTN, ATR, PTPMT1, GDF15, MAP3K8, MYOD1, PSMC4, PTGES2, IL10RA, SOD1, PARP1, SERPINB2, EIF2AK2, RNASEL, IRAK4, FOXG1, IL13RA2, NR1H2, CTNNB1, DDR1, HSPA9, BGN, LRP1, ORMDL3, REV1, TAB1, IGFBP3, MIF, IL1A, TLR9, C5, FLT3, S100A9, EIF2S1, TTC5, CXCL8, ECT2, ZMPSTE24
